Paper: PMC10059698
Source: Rummagene, which extracts columns of genes from supplementary tables. Genes are given as human symbols even where the study used another organism, and not in the table's order.

Column: molecules-28-02776.nxml--Frantoio_cv
Caption: sampling date. For each cultivar and for each of the sampling dates reported in **Table 4**  The olive fruit samples of three Tuscan cultivars collected over the course of ripening in the 2020 crop seasonF1F2F3F4F5F6F7
Genes (5): ATP5PF, F2, F3, F5, F7
